Paper: PMC6660739
Gene lists read by software from the paper's tables and supplementary files (Rummagene). Names were converted to human gene symbols, whatever the organism studied; row order is not kept.

Column: pnas.1902041116.sd01.xlsx-Sheet1-Gene; pnas.201902041.nxml--Gene
Caption: mutations in TFAP2B: a p.R382X premature termination mutation and a p.M1I start loss mutation (**Table 2**)  Likely pathogenic variants in probands with syndromic CSTFAP2BKAT6ASOX11GLI2GPC4CTNNA1
Genes (6): KAT6A CTNNA1 GPC4 TFAP2B SOX11 GLI2
